Paper: PMC4404052
Gene lists read by software from the paper's tables and supplementary files (Rummagene). Names were converted to human gene symbols, whatever the organism studied; row order is not kept.

Column: pone.0124899.s007.xlsx-Table_S2-S2_Table_List_of_Transcription_Regulators_that_are_potentially_involved_with_miR-34b_c_expression_predicted_by_Ingenuity_Pathway_Analysis_in_56_colon_tumors
Caption: with reduced transcriptional activity of MYCN, AHR, SMAD7, MYC, SPDEF and PPARG (Table 2, **S2 Table**)  List of Transcription Regulators that are potentially involved with miR-34b/c expression predicted by Ingenuity Pathway Analysis in 56 colon tumors.(XLSX)  Click here for additional data file
Genes (13): AHR CBL CTNNB1 HTT MYC MYCN PPARG SMAD3 SMAD7 SNAI1 SPDEF TP53 TWIST1

Column: pone.0124899.s007.xlsx-Table_S2-Unnamed_4
Genes (8): ABCC1 ACOX1 ACTA2 ACTG2 ACTN1 CDH11 CFTR FN1

Column: pone.0124899.s007.xlsx-Table_S2-Unnamed_5
Genes (11): ACTA2 ACTG2 ACTN1 AMOTL2 BCAT1 BGN COL13A1 COL1A1 DMAC2L MYO5A SNAI2

Column: pone.0124899.s007.xlsx-Table_S2-Unnamed_6
Genes (12): ADAM19 ALDH3A2 AMOTL2 ATP8A1 BACE1 BCKDHB BGN CAV1 COL16A1 COL1A1 FN1 SNAI2

Column: pone.0124899.s007.xlsx-Table_S2-Unnamed_7
Genes (12): ANTXR1 BAIAP2 BDNF BMP1 CAV1 CDH11 COL13A1 COL1A1 COL1A2 INSR SPARC VIM

Column: pone.0124899.s007.xlsx-Table_S2-Unnamed_8
Genes (12): ARHGAP1 BDNF CASP1 CAV2 CDH11 COL16A1 COL18A1 COL1A2 COL3A1 COL4A1 MMP2 ZEB1

Column: pone.0124899.s007.xlsx-Table_S2-Unnamed_9
Genes (7): BMP1 CAV1 COL1A1 COL3A1 COL4A2 COL6A1 TWIST1

Column: pone.0124899.s007.xlsx-Table_S2-Unnamed_10
Genes (10): CALML4 CASP1 CLIC4 COL1A1 COL1A2 COL4A1 COL5A1 COL6A1 COL6A3 ZEB1

Column: pone.0124899.s007.xlsx-Table_S2-Unnamed_11
Genes (9): CASP1 CAV1 COL15A1 COL1A2 COL3A1 COL4A1 COL5A2 COL6A3 ENG

Column: pone.0124899.s007.xlsx-Table_S2-Unnamed_12
Genes (10): CCR6 CHST12 COL1A1 COL4A1 COL4A2 COL6A1 DCN DKK3 FN1 FST

Column: pone.0124899.s007.xlsx-Table_S2-Unnamed_13
Genes (10): CDH11 CLIC4 COL1A2 COL4A2 COL6A2 CYB5R3 EFEMP1 FBN1 FST ITGB5

Column: pone.0124899.s007.xlsx-Table_S2-Unnamed_14
Genes (9): CCN1 CDK2AP1 COL18A1 COL3A1 COL5A1 COL6A3 FN1 HGF SERPINE1

Column: pone.0124899.s007.xlsx-Table_S2-Unnamed_15
Genes (10): COL16A1 COL1A1 COL4A1 COL5A2 DKK3 EPCAM FST IGFBP5 P3H1 SMAD3

Column: pone.0124899.s007.xlsx-Table_S2-Unnamed_16
Genes (10): COL18A1 COL1A2 COL4A2 COL6A1 FGFR1 FN1 GAS6 IGFBP6 LGALS1 TAGLN

Column: pone.0124899.s007.xlsx-Table_S2-Unnamed_17
Genes (9): COL3A1 COL4A1 COL5A1 COL6A3 GJA1 INSR ITGA5 ITGBL1 LRRN3

Column: pone.0124899.s007.xlsx-Table_S2-Unnamed_18
Genes (10): COL4A1 COL4A2 COL5A2 DCN HTRA1 LAMC1 MAP4 MMP14 MMP2 TIMP3

Column: pone.0124899.s007.xlsx-Table_S2-Unnamed_19
Genes (10): COL5A2 COL6A1 COL6A3 EFEMP1 IGFBP5 MMP2 NID2 PLAU TNC TNFSF10

Column: pone.0124899.s007.xlsx-Table_S2-Unnamed_20
Genes (9): COL6A2 COL6A3 CSPG4 EMILIN1 IRF8 MRC2 PLAT SDC2 TPM2

Column: pone.0124899.s007.xlsx-Table_S2-Unnamed_21
Genes (9): CORO2B CSRP2 CTSH FN1 LAMB1 SDC2 SEMA3F SERPINE1 VIM

Column: pone.0124899.s007.xlsx-Table_S2-Unnamed_22
Genes (7): CCN1 DBN1 DCN GAS6 LBH SERPINE1 SMAD3

Column: pone.0124899.s007.xlsx-Table_S2-Unnamed_23
Genes (8): DKK3 ENG FBN1 ITGA5 MAP4 SMAD3 SNAI2 SPARC

Column: pone.0124899.s007.xlsx-Table_S2-Unnamed_24
Genes (6): EMP3 FERMT2 FLNA ITGBL1 MFGE8 TAGLN

Column: pone.0124899.s007.xlsx-Table_S2-Unnamed_25
Genes (6): ETV1 FN1 LTBP1 MITF TIMP3 TNC

Column: pone.0124899.s007.xlsx-Table_S2-Unnamed_26
Genes (7): FGFR1 FSTL1 MMP14 MMP2 TM6SF1 TPM2 VIM

Column: pone.0124899.s007.xlsx-Table_S2-Unnamed_27
Genes (7): FN1 FUCA1 GJA1 MMP2 NID1 UCHL1 ZEB1

Column: pone.0124899.s007.xlsx-Table_S2-Unnamed_28
Genes (5): FXYD3 GPC1 MYLK NID2 VIM

Column: pone.0124899.s007.xlsx-Table_S2-Unnamed_29
Genes (5): GAS6 GSN NRP2 PDGFRB ZYX

Column: pone.0124899.s007.xlsx-Table_S2-Unnamed_31
Genes (5): HSPB1 LGALS1 LOX PLAT PLAU

Column: pone.0124899.s007.xlsx-Table_S2-Unnamed_32
Genes (5): IGF1R LOX MCAM SEMA3A SERPINE1

Column: pone.0124899.s007.xlsx-Table_S2-Unnamed_33
Genes (5): IGFBP5 MAP4 MEIS2 SEMA3F SNAI2

Column: pone.0124899.s007.xlsx-Table_S2-Unnamed_34
Genes (5): IL7 MMP14 PAM SERPINE1 SOX11

Column: pone.0124899.s007.xlsx-Table_S2-Unnamed_36
Genes (5): LRRC17 NFIC PLAU THBS1 TNC

Column: pone.0124899.s007.xlsx-Table_S2-Unnamed_38
Genes (5): MAP4 PDLIM4 SEPHS2 TIMP3 TWIST1

Column: pone.0124899.s007.xlsx-Table_S2-Unnamed_39
Genes (5): CAVIN3 MCAM SNRPN VCAN VEGFC

Column: pone.0124899.s008.xlsx-Table_S3-S3_Table_List_of_Transcription_Regulators_that_are_potentially_involved_with_miR-34a_expression_predicted_by_Ingenuity_Pathway_Analysis_in_56_colon_tumors
Caption: activity of 48 transcriptional regulators including TP53 and decreased activity of 17 transcriptional regulators (**S3 Table**)  List of Transcription Regulators that are potentially involved with miR-34a expression predicted by Ingenuity Pathway Analysis in 56 colon tumors.(XLSX)  Click here for additional data file
Genes (37): AGT AHR ANGPT2 CCN2 EDN1 EGR1 ERG F2 FGF2 GDNF GLI1 HGF IGF1 IL1A KLF2 KLF6 KRAS MAP2K1 MAPK14 MTPN MYCN NEUROG3 OSM PPARG PTGS2 PTH RAF1 SMAD3 SMAD7 SOX2 SP1 SPDEF SREBF2 STAT3 SYVN1 TGFB2 TNF

Column: pone.0124899.s008.xlsx-Table_S3-Unnamed_4
Genes (20): ACTN1 AGR2 ALDH3A2 ANGPTL2 ANTXR1 ARHGAP22 ARHGDIB ATXN2 BACE1 BCAT1 BDKRB1 BDNF BMP1 CDH2 CLDN7 CTSH EPAS1 FN1 G6PD PDGFRB

Column: pone.0124899.s008.xlsx-Table_S3-Unnamed_5
Genes (25): ALDH3A2 ARHGAP1 BACE1 BDNF CDH2 CEP164 CHRM2 CLDN7 COL13A1 COL6A1 CORO1C DBN1 DCBLD2 DIO2 ENG EPAS1 EPCAM FGF2 FN1 G6PD IGFBP5 IL12A LSS NOTCH2 PLOD1

Column: pone.0124899.s008.xlsx-Table_S3-Unnamed_6
Genes (40): BACE1 BDKRB1 BDNF BIK CDH2 COL13A1 COL6A1 CSPG4 CTSH CTSS DBN1 DHRS9 DIO2 DKK3 ENG EPAS1 EPCAM FBN1 FGF2 FGF5 FGFR1 FN1 FZD2 G6PD GAS6 GSN HSPG2 IGF1R IGFBP5 IL12A IL6ST LZTS1 MAP4K5 MMP14 NF2 NR2F1 PCYT1A PDGFRB PXN SERPINE1

Column: pone.0124899.s008.xlsx-Table_S3-Unnamed_7
Genes (40): BDKRB1 BDNF BMP1 CDH2 CTSH DIO2 DKK3 ENG EPAS1 EPCAM ETNK1 FBN1 FGF2 FGF5 FGFR1 FN1 FST GAS6 GCH1 GFRA1 GPR37 HGF IGF1R IGFBP5 ISG20 ITGB5 LSS MAPK14 MFGE8 MMP14 NES PDE5A PDLIM7 PSG3 PTGER3 PXN RDH11 RSU1 SEMA3A STC1

Column: pone.0124899.s008.xlsx-Table_S3-Unnamed_8
Genes (38): BDNF BIK BMP1 CDC42EP3 COL6A1 DCBLD2 EPAS1 EPCAM FGF2 FGF5 FGFR1 FJX1 FN1 FST G6PD HGF HSPG2 IGF1R IL12A IL6ST ITGB5 KCNK1 LOXL2 LPAR1 MBNL2 MMP14 NES NTF3 PCYT1A PDGFRB PLOD1 PSG5 PXDN SERPINE1 SMAD3 STC1 THBS1 VEGFC

Column: pone.0124899.s008.xlsx-Table_S3-Unnamed_9
Genes (34): CALML4 CDH2 CLIC4 DIO2 DKK3 EHD1 FGF2 FN1 FSCN1 FST GAS6 GSN HGF HSPG2 IGF1R IGFBP5 ISG20 ITGB5 MAPK14 MMP14 PRRX1 PTGER3 PVR PXN RDH11 RESF1 SCARA3 SEMA3F SERPINE1 SMAD3 STC1 TAF9B THBS1 TRPA1

Column: pone.0124899.s008.xlsx-Table_S3-Unnamed_10
Genes (25): CD58 CDC42EP3 CLEC11A ENG FGFR1 FN1 FST GCA HGF ICAM3 IGF1R IGFBP5 IL12A ITGBL1 MAPK14 NID2 OSMR P3H1 SALL1 SERPINE1 SLC12A4 SMAD3 STAT5B THBS1 VEGFC

Column: pone.0124899.s008.xlsx-Table_S3-Unnamed_11
Genes (29): CDC42EP3 CDH2 CLIC4 CTSH EPAS1 FGF2 FN1 FST G6PD HGF HSPG2 ICAM3 IGF1R IGFBP5 IL12A ITGB5 LOXL2 LRRN3 MAP4 MAPK14 MMP14 NID2 OSMR PLEC SCGB1A1 SMURF2 SORBS3 THBS1 ZEB1

Column: pone.0124899.s008.xlsx-Table_S3-Unnamed_12
Genes (27): CDH2 DAPK3 FGF2 FN1 GAS6 HGF IGF1R IGFBP5 IL12A IL6ST ISG20 ITGB5 LOXL2 LRRN3 MAP4 MAP4K4 MMP14 NAB1 NID2 NR2F1 OXTR PVR SEMA3F SERPINE1 SV2A TFPI VEGFC

Column: pone.0124899.s008.xlsx-Table_S3-Unnamed_13
Genes (25): CLIC4 CTSS DKK3 FN1 GCH1 HGF IGF1R IGFBP5 IL6ST ISG20 ITGBL1 MAP4K4 MMP14 MRC2 NES OSMR OXTR PCOLCE RGS20 SAT1 SCGB1A1 SERPINE1 SMAD3 THBS1 VEGFC

Column: pone.0124899.s008.xlsx-Table_S3-Unnamed_14
Genes (23): CLIC4 EHD1 ENG HGF IGF1R IGFBP5 IL6ST ISG20 LTBP1 MAPK14 MMP14 PDGFRB PLOD1 RGS20 RGS4 RNASE4 SAT1 SERPINE1 SMAD3 STC1 TFPI VAMP8 ZEB1

Column: pone.0124899.s008.xlsx-Table_S3-Unnamed_15
Genes (20): COL6A1 ENG FGF2 IGF1R IGFBP5 IL12A ITGB5 MPZL2 NES NID2 PDLIM2 PVR RGS4 SERPINE1 SMAD3 STAT2 THBS1 TSPAN4 UCHL1 VEGFC

Column: pone.0124899.s008.xlsx-Table_S3-Unnamed_16
Genes (19): COL6A1 CORO1C EXT1 FN1 IL12A ISG20 ITGB5 LSS NES OSMR PDGFRB RGS20 SERPINE1 SMAD3 SMURF2 STC1 THBS1 TRIO ZEB1

Column: pone.0124899.s008.xlsx-Table_S3-Unnamed_17
Genes (14): CSPG4 FGF2 FUCA1 ITGB5 KCNK1 MMP14 NTF3 PTPN11 SEMA3A SERPINE1 SLC12A4 STC1 THBS1 VEGFC

Column: pone.0124899.s008.xlsx-Table_S3-Unnamed_18
Genes (14): CTSH DIO2 FGFR1 FXYD3 MMP14 NTF3 PCYT1A PDGFRB RNASE4 SEMA3F SERPINE1 THBS1 VEGFC ZEB1

Column: pone.0124899.s008.xlsx-Table_S3-Unnamed_19
Genes (11): CTSS DKK3 FN1 GAS6 NAB1 PDGFRB PIP5K1A SERPINE1 SMAD3 STC1 THY1

Column: pone.0124899.s008.xlsx-Table_S3-Unnamed_20
Genes (12): EHD1 FST GSDME GSN OSMR PTGER3 SERPINE1 SMPD1 SPRY4 TBX2 THBS1 UBE2B

Column: pone.0124899.s008.xlsx-Table_S3-Unnamed_21
Genes (11): DKK3 FBN1 GCH1 IGF1R PCYT1A RAB11FIP5 SMAD3 TAPBP TFPI THBS1 VEGFC

Column: pone.0124899.s008.xlsx-Table_S3-Unnamed_22
Genes (11): DSG2 FGF2 GPR176 IGFBP5 PLEC RNASE4 SMPD1 THBS1 TULP3 VEGFC ZEB1

Column: pone.0124899.s008.xlsx-Table_S3-Unnamed_23
Genes (8): DYRK2 FN1 HGF ITGB5 RNASE4 STAT5B VEGFC ZEB1

Column: pone.0124899.s008.xlsx-Table_S3-Unnamed_24
Genes (6): ENG FSCN1 HSPG2 LRRC17 SERPINE1 ZEB1

Column: pone.0124899.s008.xlsx-Table_S3-Unnamed_25
Genes (5): EXT1 FST IGFBP5 LTBP1 SMAD3

Column: pone.0124899.s008.xlsx-Table_S3-Unnamed_26
Genes (5): FBN1 G6PD IL12A MAP4 THBS1
